Paper: PMC6609105
Source: Rummagene, which extracts columns of genes from supplementary tables. Genes are given as human symbols even where the study used another organism, and not in the table's order.

Column: bt-27-386.nxml--Primer_name
Caption: PERK, Erol-α, ATF4, GADD34, BCL2, BCL-XL, TNF-R1, BAK, CHOP and HPRT (Hypoxanthine-guanine phosphoribosyltransferase) genes (**Table 1**)  A list of genes and their mouse-specific primer sequences used for real-time PCRBIPTNF-ACOX3CATCYTBGPX1ATP6GPX2ND1MNSODPGC1αGSK3 BETACOL1COLIIISERCA2PERKErol-AlfaATF4GADD34BCL2BCL-XLTNFRSF1ABAKCHOPHPRT
Genes (17): ATF4, ATP2A2, BAK1, BCL2, CAT, DDIT3, EIF2AK3, GPX1, GPX2, HPRT1, MT-ATP6, MT-CO3, MT-CYB, MT-ND1, PPP1R15A, SOD2, TNFRSF1A
